Source: Rummagene, which extracts columns of genes from supplementary tables. Genes are given as human symbols even where the study used another organism, and not in the table's order.

Genes (19): ITGA1, ITGA2, ITGA3, ITGA4, ITGA5, ITGA6, ITGA7, ITGAE, ITGAL, ITGAM, ITGAV, ITGAX, ITGB1, ITGB2, ITGB3, ITGB4, ITGB5, ITGB7, ITGB8
Column: mmc2.xlsx-Table_S6-Table_S6_Sequence_report_of_the_siRNA_library

Paper: PMC13587811
